Paper: PMC3174190
Source: Rummagene, which extracts columns of genes from supplementary tables. Genes are given as human symbols even where the study used another organism, and not in the table's order.

Column: pone.0024723.s003.xls-Sheet1-The_list_of_overlapping_genes_between_the_ASD_and_asdMO_group_fold-change_1_5_vs_control_or_ctrlMO
Caption: the ASD and asdMO group (Figure 3E). The 399 overlapping genes are listed in **Table S3**  The list of overlapping genes between the ASD and asdMO group (fold-change > 1.5, vs. control or ctrlMO. (XLS)  Click here for additional data file
Genes (364): RPS3A, MICALL2, MUC4, LAMB2, TAS1R1, CTIF, MPIG6B, ZNF83, PROP1, SLC38A5, SLC19A2, SCARA3, ALOXE3, NEDD4L, SLC22A10, KCNK15, GFI1B, ZNF418, UCKL1, ZMAT1, KLRB1, CSNK1G2, ECT2, ANK1, TTC33, MMP19, CLCNKA, SHISA4, CES1, ARSD, CCDC82, POMZP3, VWA7, FAM219A, CACNB3, GDF5, NUP58, EMILIN1, MPL, ANKRD49, SEC16B, CPLX2, FAM76B, ACVR1B, SLC25A47, MOGS, MYEOV, FAM124A, WDTC1, PACRG, LRAT, PCLO, UTS2, P2RX2, RPL22L1, RPS17, ZNF302, GLS, GIGYF1, MRGPRF, NFIX, KRTAP4-11, CLU, UBL4B, RARA, FCER1A, ARHGAP12, CABP5, PARP11, MGLL, RPL9, ITGA2B, LCE1A, RTL8A, ZNF567, ERO1B, MEX3D, DCTN1, PHB2, NRGN, CYP11B1, BCL2L1, PPP6R1, LUC7L3, ORMDL1, ORMDL3, FANCM, MYBL1, PTGS1, NRN1, ESPN, EEF1E1, CRABP1, HES4, CNTNAP1, CRISPLD2, PHTF2, PMS1, ACY3, PRIMA1, SCN3B, TNXB, KRTAP11-1, CYP2W1, SCAI, UPK3B, RPL3L, C21orf58, ITGB3, DNAL4, PTGR3, NOVA2, FOXJ1, HRC, TNS3, CLK1, PEX3, SDK2, TCOF1, CLK4, KCNH2, PTPRC, NTN3, ANKH, SDCBP, TRIM58, TRMT13, ANKRD13C, RIPOR1, GPR156, DLX2, SORBS1, KANK2, NYX, RCC1, P2RX3, TRIM52, METTL26, KRTAP4-12, VWA1, ZNF333, MDK, PHIP, SH2D1A, ALG10B, ROBO3, LGR6, KLHDC7A, PLA2G5, JAK3, CCDC169, PSMC6, HAUS3, EPHX3, EPN3, KRT31, AQP1, LRRC40, ITGB5, CYP3A43, H6PD, CRHR2, ERCC2, SRSF7, RPS7, ADRB3, SEPTIN5, TMEM164, NFKBIB, AK1, HRH3, PKN2, ESAM, ZRANB2, GIPR, MYOZ3, IRX6, ZNF879, VWF, EVPL, CTRB2, PTAR1, SLC25A45, RELCH, SCRT2, APC2, ABCC3, TENT5C, PRPF39, KLRC1, PNISR, OR52K2, WNK1, TMEM161B, RNPC3, ZNF280D, LHB, NPC1L1, PRR29, SHPRH, REEP1, RAMAC, GPC4, CENPQ, OR10A4, THY1, SHARPIN, KIR2DL4, MMP9, CD69, RNF10, MYOG, E2F2, PLCXD2, SLC6A8, OR4X2, MCEE, FHIT, CEP290, GZMA, SPTB, FAM221A, PDE2A, LCE3D, SRRM3, B3GNT7, PCDHB13, TMEM168, FBN3, SNRPG, BDP1, VWA5B2, KCNQ3, NXPH4, IGF2, FFAR3, SLC4A7, GRAMD1C, FCER1G, PTCRA, CORT, ZBTB1, TRAPPC2B, KRT81, RPL39, ZNF550, TAL1, RMDN2, EIF4G1, RFX3, KCNK7, CACNG5, DPM2, DNAJB14, ZNF525, FOXH1, BBS10, RARG, CREBZF, PUS7, ZMYM1, GIN1, SSTR2, SPOCD1, RLIG1, MANEA, ZNF546, MYLK, HMX2, GABRB2, KLRC3, RHOV, BORCS8-MEF2B, FBXO17, SLC36A3, ABCA5, SPATA2L, ATOH7, VWCE, NXF3, TRUB1, ZNF26, POLR2K, ETAA1, RSL24D1, ARHGEF16, POLI, FAM43B, OTOS, CACNA1B, PIP4K2A, IKZF5, OSBP2, YBX3, NPRL3, SPARC, RCOR3, ENGASE, RPS15A, TMEM145, CCDC112, ENPP4, MATN1, ZNF207, KIRREL3, CTDSPL, DPT, UBL4A, ZNF439, EPB42, ODAD4, ZNF92, MARCHF8, ABLIM3, GPR31, MPST, PRR5, TGDS, RPS29, TUBB1, TTC9B, SMARCA2, SHC3, GP1BA, MEF2D, USP53, PAXBP1, SMR3A, SMOX, UFL1, UGT2A1, NAT10, PSG2, TAOK2, CD6, CYP2F1, SYNE3, PHF10, ZFYVE16, TSPAN5, ESF1, VASH1, PHETA2, BCAM, EPB41, SENP7, NUMBL, SPTBN4, KLF14, ZBTB26, CSNK1G3, TNS1, KLRF1, LENG8, PGF, EFNA1, HINT1, CDSN, PRR21, ATP6V1G2, GPR142, PIEZO1, IGF2BP2, CCDC14
